Gene lists read by software from the paper's tables and supplementary files (Rummagene). Names were converted to human gene symbols, whatever the organism studied; row order is not kept.

Genes (18): CDK5, CPLX1, GRIA3, GRIA4, RAB3A, SLC1A2, SNAP25, SNCA, STX1A, STXBP1, SV2C, SYN1, SYNGR1, SYP, SYT1, SYT2, SYT7, VAMP2
Column: jad-97-jad231034-s001.pdf-3-Protein

Genes (16): CPLX1, CPLX2, GABRB2, GRIK2, SLC17A6, SLC17A7, SLC18A2, SLC1A2, SLC32A1, SNAP25, STX1A, STX1B, STXBP1, SYN1, SYNGR1, SYP
Column: jad-97-jad231034-s001.pdf-4-SYP

Paper: PMC10789360
